Paper: PMC9376972
Source: Rummagene, which extracts columns of genes from supplementary tables. Genes are given as human symbols even where the study used another organism, and not in the table's order.

Column: DAD2-14-e12350-s001.xlsx-Table_S1-Unnamed_10
Caption: Supporting information  Click here for additional data file
Genes (102): FIBP, RYR2, GALNT10, OSBPL10, PILRA, SPMIP2, PTCH1, FERMT2, PLEKHG7, IL34, PLCH1, CRYBB2, EGFR, STXBP4, FAM193B, BMS1, BIN1, EPDR1, GLCCI1, INPP5D, PLCG2, SNX31, STK4, USP12, DNAH12, ENAH, PSTPIP1, COL23A1, WDFY4, CDKL1, SLC17A6, HEATR4, CCNT2, REXO1, EIF4G3, HBEGF, KAT8, AKAP6, RAB8B, RBCK1, FUT3, CACNA1S, SPPL2A, RGMA, PRKD3, NBEAL1, COL25A1, CCDC6, GRN, SORL1, C14orf93, TAFA2, NRF1, SLC24A4, ACE, SFMBT2, CNN2, SERINC5, BANK1, CSMD2, CTSH, FAM135B, MAT1A, SEMA3F, NUP43, CR1, VANGL2, NBPF3, WIPI2, TNIP1, ARK2C, PITPNA, OPN4, FAF1, SUSD3, ADAMTS4, HMGB1, TREML2, PCDH15, CD33, BSX, CLU, NXPE2, ZNF366, ODF1, STAG1, NDUFAF6, DOK6, PLEKHA1, PRKD1, CDH4, TMEM106B, DEF8, SREBF2, CACNB2, PDE4B, CASS4, SHKBP1, STX6, MAFK, ART1, DOC2A

Column: DAD2-14-e12350-s001.xlsx-Table_S2-Unnamed_10
Caption: Supporting information  Click here for additional data file
Genes (44): PTCH1, NBEAL1, MAFK, SPPL2A, ADAMTS4, PLEKHA1, ODF1, TMEM106B, ACE, FIBP, CASS4, DOC2A, BMS1, CCDC6, GALNT10, RBMS1, ZCWPW1, PDE4B, CR1, SORL1, KDM4B, CNN2, CTSH, FAF1, CD33, SPMIP2, NDUFAF7, PLCH1, SLC24A4, MAPK8IP1, PTK2B, KAT8, INPP5D, PITPNA, CACNB2, EGFR, NDUFAF6, TREML2, RAB8B, BIN1, ADAM10, IL34, CCNT2, FERMT2

Column: DAD2-14-e12350-s001.xlsx-Table_S3-Unnamed_3
Caption: Supporting information  Click here for additional data file
Genes (265): PRSS53, MS4A4A, HP1BP3, RNF40, POLR2E, LILRB1, GLDN, TRAIP, FCER1G, INPP5K, NDUFAF6, CD55, AP4M1, MAPK3, GINM1, ZNF155, PROB1, MEI1, LILRA4, KCNS1, PRSS55, HDC, NDUFAF7, DRG2, INTS8, VKORC1, TRIM4, CEBPZOS, C1QTNF4, ZNF45, HEATR4, RABEP1, EFEMP2, EXOSC6, USF1, CES1, RIN3, MTCH2, SPPL2A, IER5, ALKBH5, GPR141, CTSH, KIAA1614, SNX31, SLC24A4, RAPGEF2, PCDHA6, PPP4C, PLEKHA1, HYAL3, STAC3, GRIN3B, STX6, AK9, PRKD1, R3HDM2, ZNF221, PPIL4, DBF4B, NUP43, MR1, ACP2, SPATA25, PVRIG, ZNF404, NUP88, SYK, CCSER2, CCNT2, SPATA33, PLCH1, SFMBT2, COX11, ZNF484, TOM1L2, ATP23, PILRA, SCFD1, PSTPIP1, NCSTN, INTS1, GRN, LILRA5, EGFR, SLC39A13, CNN2, CD81, LDB3, WAPL, KCNN4, MYBPC3, MUS81, QPCT, CARHSP1, GIGYF1, LACTB, PILRB, ABCA7, DEF8, TEF, ZNF33B, RNF123, ATPAF2, RBCK1, INPP5D, PTPRJ, FAM193B, BCKDK, TMEM184A, RASSF1, GPR25, PEMT, CFAP119, TNFSF13, GLCCI1, DMAC2L, TRPM7, CSDC2, FANCA, TBX6, FTSJ3, GDPD3, BIN1, PITPNA, NSUN6, RBM6, CARF, ATP8B3, TRIM37, LRCH4, SMDT1, NDUFS2, MCM6, CENPM, ARHGAP1, PCMT1, SLC33A1, DYDC2, AGFG2, DOC2A, CRADD, STX4, NUP160, L2HGDH, LTBP4, SCIMP, CDKL1, TMEM106B, PRMT5, PRXL2A, NUDT1, GNB2, TP53INP1, PSEN1, YPEL3, ACOT2, TMEM163, ZNF232, AMT, DRC3, DNAJB4, NDUFS3, PMM1, SNX32, ZNF283, GMPPB, FAM180B, STAG3, OPN4, ARL4A, DBNDD1, TTC39A, ACE, SIGLEC11, ACOT4, WDR18, PRSS36, SCAPER, TIFA, PTCH1, GPC2, TSPAN14, FLNB, CSTF1, ETFDH, ACOT1, MADD, SLC16A9, CNPY4, ANXA11, TNFRSF13C, ICA1L, SREBF1, PCDHB12, PCDHGA11, LYPD5, MRPS27, PDHB, KIF17, HAUS4, AZGP1, NPIPB12, NBEAL1, AP1AR, FNBP4, CCDC134, EIF4G3, UBA7, SHKBP1, NME8, NDUFA6, MS4A6A, LLGL1, CELF1, VRK3, RAB8B, INKA1, CFL1, LAMTOR4, DENND6A, DESI1, TSPOAP1, MYO15A, DRC4, MPO, CD33, FIBP, KAT8, EPHB4, TAS2R60, CR1, SEPTIN3, SEMA3F, CCDC6, CTSW, POLR3H, MST1R, CD164, JHY, SPIRE2, STK4, COG4, PEAK1, STXBP4, FAM241A, PSMB5, NRF1, NBPF3, ZNF668, MINDY2, GALNT10, GID4, CDK10, RAET1G, ZNF230, BMS1, CASS4, HSD3B7, INO80E, PMM2, CCND3, CD2AP, KLF16, C11orf21

Column: DAD2-14-e12350-s001.xlsx-Table_S3-Unnamed_10
Caption: Supporting information  Click here for additional data file
Genes (263): PPP4C, SLC33A1, HAUS4, CCDC134, CENPM, HEATR4, COX11, STX6, GLCCI1, ZNF668, SMDT1, FANCA, CFAP119, YPEL3, PDHB, SPATA33, ACOT1, ATP23, RAPGEF2, GLDN, GPC2, LILRA5, TRIM4, ANXA11, LLGL1, STAG3, KIAA1614, MINDY2, NUP43, PRKD1, ATP8B3, TNFRSF13C, EXOSC6, MPO, PEAK1, ZNF155, NDUFS3, LRCH4, CES1, ATPAF2, NSUN6, PMM2, SNX31, GPR141, MUS81, AP1AR, DRG2, KCNN4, SCFD1, COG4, L2HGDH, PTCH1, SCIMP, CCNT2, MST1R, INKA1, INTS1, ZNF45, ABCA7, RABEP1, FCER1G, KCNS1, BIN1, PILRB, AP4M1, ACOT2, MS4A6A, EIF4G3, INO80E, NCSTN, GID4, TAS2R60, LDB3, PRSS55, GRN, DNAJB4, TTC39A, HYAL3, SPIRE2, AZGP1, TMEM106B, SYK, PMM1, CCSER2, EFEMP2, C11orf21, AK9, CARF, BCKDK, AMT, PRSS36, INPP5K, DEF8, PSMB5, VRK3, GDPD3, MYBPC3, FIBP, CD164, MCM6, CNPY4, RNF40, NDUFAF6, CSDC2, TSPOAP1, DESI1, LILRB1, NUP88, PRSS53, EPHB4, SLC16A9, ARL4A, HSD3B7, TRIM37, DBNDD1, HP1BP3, PLEKHA1, RAET1G, CTSW, RNF123, POLR2E, C1QTNF4, PLCH1, CDK10, LTBP4, DOC2A, MRPS27, GPR25, MAPK3, WDR18, SIGLEC11, ZNF232, VKORC1, SFMBT2, CCND3, CRADD, SREBF1, PRXL2A, LILRA4, ALKBH5, TSPAN14, INPP5D, DRC3, NUDT1, NBPF3, TRAIP, STX4, AGFG2, IER5, ZNF230, FAM241A, PCDHA6, DENND6A, USF1, R3HDM2, WAPL, RAB8B, GALNT10, SPATA25, TOM1L2, CEBPZOS, CD81, UBA7, NDUFS2, FLNB, CDKL1, CR1, SEMA3F, ZNF484, PCDHB12, PEMT, BMS1, CCDC6, RASSF1, TMEM163, DBF4B, NUP160, GIGYF1, DRC4, PILRA, RBCK1, SNX32, ZNF221, NDUFA6, PRMT5, CD33, LAMTOR4, KAT8, PVRIG, GMPPB, NME8, GINM1, CTSH, SPPL2A, CSTF1, MS4A4A, CARHSP1, NRF1, INTS8, PPIL4, CNN2, JHY, TNFSF13, SHKBP1, SLC39A13, POLR3H, HDC, LYPD5, ICA1L, MYO15A, ZNF283, PROB1, TIFA, MADD, TRPM7, NDUFAF7, FAM193B, MR1, CASS4, PITPNA, PTPRJ, ACOT4, EGFR, NBEAL1, LACTB, CFL1, ZNF404, STK4, FTSJ3, CD55, TP53INP1, ARHGAP1, KLF16, TBX6, KIF17, PSTPIP1, SLC24A4, TMEM184A, DYDC2, DMAC2L, ZNF33B, ACE, FNBP4, ACP2, MEI1, PCMT1, PSEN1, RBM6, OPN4, SCAPER, STAC3, CELF1, RIN3, TEF, MTCH2, QPCT, CD2AP, FAM180B, PCDHGA11, GNB2, ETFDH, GRIN3B, STXBP4

Column: DAD2-14-e12350-s001.xlsx-Table_S4-Unnamed_3; DAD2-14-e12350-s001.xlsx-Table_S4-Unnamed_10
Caption: Supporting information  Click here for additional data file
Genes (145): C1QTNF4, NSUN6, PPM1E, PITPNA, MUS81, ZNF404, CNN2, MS4A4E, ZNF232, PRKD3, YPEL3, RNF40, NUDT1, MS4A6A, TMEM184A, LACTB, STX4, HAUS4, CCNT2, WDR18, FCER1G, CELF1, GID4, KCNN4, ITGB6, QPCT, PLEKHA1, GALNT10, SLC33A1, PILRA, SLC39A13, RABEP1, EFEMP2, GIGYF1, HSD3B7, CD33, PTK2B, ALKBH5, DOC2A, PLCH1, ZNF230, KAT8, MADD, TSPOAP1, LILRA4, PTPRJ, TTC39A, PVRIG, GPC2, ETFDH, CFAP119, MCM6, DRC3, MYO15A, SLC16A9, CNPY4, PRSS53, GRIN3B, FAM180B, ABCA7, ZNF155, AGFG2, SNX32, CEBPZ, ACE, POLR2E, TBX6, RAB8B, VKORC1, TRIM35, TRIM37, ATPAF2, NBEAL1, STAG3, EXOSC6, LAMTOR4, AZGP1, TIFA, SREBF1, DRG2, PPP4C, COG4, CCDC6, ICA1L, ZNF668, MINDY2, NDUFS3, LRCH4, SCIMP, MAPK3, NDUFS2, BCKDK, CFL1, ADAM10, ZNF221, TAS2R60, PILRB, INO80E, INPP5K, LILRB1, TMEM163, ZNF283, CR1, RAPGEF2, TRPM7, ARHGAP1, INTS1, CD2AP, PRSS36, INPP5D, ACP2, SLC24A4, CASS4, ZCWPW1, ZNF45, MYBPC3, EPHB4, MTCH2, PEMT, EGFR, BMS1, CTSW, CARF, ZNF33B, PTCH1, CEBPZOS, MOSPD3, LYPD5, TOM1L2, PCDHGA11, GNB2, FNBP4, FIBP, CTSH, FAM241A, NUP88, PRMT5, AP4M1, NDUFAF6, CCND3, TP53INP1, TMEM106B, GDPD3, LILRA5, FTSJ3

Column: DAD2-14-e12350-s001.xlsx-Table_S5-Supplementary_Table_5_Mapping_of_significant_loci_from_the_inflammatory_condFDR
Caption: Supporting information  Click here for additional data file
Genes (361): TOX2, TAS2R60, PLCH1, ATPAF2, VRK3, RIN3, BANK1, CACNB2, ZNF232, PLEKHA1, TP53INP1, PCDH15, PRMT5, SUSD3, RNF111, INPP5K, DNAH12, KIF17, UBA7, TNFSF13, WAPL, CTSH, NRF1, PROB1, RAET1G, NUBPL, TMEM186, TNIP1, LLGL1, HBEGF, DESI1, TREML2, SERINC5, MTCH2, DOC2A, POLR2E, ZNF366, R3HDM2, GLDN, HTRA1, ZIK1, PDE4B, CCDC134, DYDC2, ZNF45, CR1, AP1AR, NDUFAF7, TLCD3B, RBCK1, PPOX, POLR3H, MYBPC3, SCFD1, EXOSC6, STAC3, LILRB1, PCDHGA11, NDUFS3, HEATR4, MR1, PILRA, PITPNA, RGMA, RABEP1, CCDC85B, DBNDD1, EIF4A1, B4GALT3, CCND3, COX11, KCNS1, PINX1, HP1BP3, KAT8, JHY, FAM180B, ANXA11, FAM241A, SPATA25, DENND6A, TTC39A, CDH4, DOK6, CTSW, KCNN4, IL34, PRKD1, NDUFS2, C11orf21, DRG2, DDX41, APP, PSEN1, MST1R, AGFG2, CEBPZOS, EPHB4, DRC4, COL23A1, ZNF652, ICA1L, ZNF484, GPR25, SNX31, SLC39A13, ZNF230, QPCT, PSTPIP1, COL25A1, BIN1, FAM193B, TP53, WDR18, CCNT2, VKORC1, TRIM37, NUP88, TRIM4, MINDY2, NME8, RYR2, AKAP6, INKA1, GPC2, LAMTOR4, CNN2, ETFDH, AMT, ZNF668, SREBF2, SPATA33, ZNF404, ABCA7, FUT3, WRAP53, CFAP119, CARHSP1, SPIRE2, SPMIP2, AP4M1, MRPS27, PILRB, BCKDK, RNF123, FANCA, STAG3, SLC24A4, EFEMP2, SFMBT2, NPIPB12, FIMP1, HS3ST5, RGS5, MEI1, EPHA1, FAM171A2, HAUS4, USF1, CELF1, PLCG2, PRL, NUP160, MUS81, MS4A6A, EIF4G3, MYO15A, GIGYF1, MCM6, SFXN1, DEF8, NXPE2, EGFR, ACOT1, NBPF3, VANGL2, GRN, SEMA3F, CRYBB2, PMM2, SEPTIN3, OAT, BMS1, AK9, NCSTN, PPP4C, ADAMTS4, PSMB5, ACP2, MAPK3, CD164, TOM1L2, TBX6, DRC3, FAM135B, LYPD5, PCMT1, GINM1, CARF, CDKL1, ZNF221, ZNF749, GPR141, HBG2, SNX32, STX6, PPIL4, CCDC6, FERMT2, GID4, OPN4, ATP23, PCDHB12, DBF4B, CENPM, MPO, ZNF283, GNB2, ZNF155, LTBP4, KIAA1614, TNFRSF13C, PTCH1, CD2AP, KLF16, NBEAL1, YPEL3, NUDT1, CD55, INTS8, TSPOAP1, FLNB, SPPL2A, TIFA, RASSF1, ACE, FOSL1, STX4, CDK10, ZNF530, SIGLEC11, ABAT, LACTB, GMPPB, ALKBH5, SORL1, OSBPL10, RBM6, GDPD3, CD68, PRSS36, ZNF33B, ART1, ARL4A, TRAIP, HSD3B7, SCIMP, STK4, HYAL3, CFL1, INPP5D, SREBF1, LILRA5, CASS4, NDUFA6, ACOT4, SHKBP1, SHISA8, ACOT2, L2HGDH, DNAJB4, SLTM, SOX15, FTSJ3, PTPRJ, MADD, TAFA2, LILRA4, FNBP4, CCSER2, ARMS2, PDHB, PRKD3, RASGEF1B, EPDR1, INTS1, SOX7, SPRED2, CD81, TMEM106B, LRCH4, ZNF416, WDFY4, FUT6, RAPGEF2, RNF40, SYK, COG4, ENAH, TRPM7, TEF, LDB3, GLCCI1, WIPI2, FAF1, REXO1, DMAC2L, STAG1, PMM1, CACNA1S, AZGP1, NDUFAF6, CSTF1, CSDC2, SLC33A1, INO80E, GRIN3B, USP12, C14orf93, PRSS53, IER5, CSMD2, ATP8B3, HMGB1, CLU, CRADD, SENP3, PRSS55, ARHGAP1, HBE1, MAFK, C1QTNF4, RAB8B, SCAPER, PEAK1, NUP43, FXR2, PEMT, CNPY4, GALNT10, CES1, NSUN6, DTD2, MPDU1, SLC16A9, FIBP, SMDT1, FCER1G, HDC, TMEM163, CHRNA10, MS4A4A, MAT1A, PRXL2A, PCDHA6, TMEM184A, CD33, SC5D, STXBP4, TSPAN14, PVRIG

Column: DAD2-14-e12350-s001.xlsx-Table_S5-Unnamed_1
Caption: Supporting information  Click here for additional data file
Genes (361): PRSS53, GIGYF1, CDK10, STK4, BIN1, PLCH1, RASGEF1B, LILRA5, RGS5, ZNF668, ZNF232, FLNB, INKA1, RASSF1, PPOX, VANGL2, PLEKHA1, CCND3, DRG2, ICA1L, POLR3H, TREML2, SCFD1, GNB2, KAT8, INPP5D, LACTB, RNF111, DOC2A, NSUN6, PTCH1, DDX41, TOX2, GALNT10, CD2AP, FAM135B, PINX1, CRYBB2, MS4A4A, CEBPZOS, IER5, MUS81, CSMD2, PEMT, SLC24A4, EIF4A1, LAMTOR4, EXOSC6, NDUFS3, ALKBH5, CCDC85B, CSDC2, ART1, CDH4, DYDC2, HBG2, R3HDM2, ACOT2, FIBP, TOM1L2, MTCH2, FCER1G, MST1R, PILRB, USP12, ZNF283, SPRED2, CACNA1S, WRAP53, CASS4, ADAMTS4, FAF1, MAT1A, SHISA8, COL23A1, FAM171A2, NUP160, HP1BP3, ACE, ABCA7, KLF16, ACOT1, MS4A6A, PDE4B, TRPM7, SCIMP, DNAJB4, AGFG2, PILRA, CD164, SCAPER, SNX32, PCDHGA11, AZGP1, RGMA, PEAK1, CD55, CARHSP1, CD33, ENAH, PRMT5, AMT, CFL1, NBEAL1, ANXA11, C11orf21, TMEM184A, SORL1, PCDHB12, GDPD3, ZNF484, INTS1, NUBPL, ZNF530, TRIM4, CCDC134, FAM193B, ZNF652, GLCCI1, ZNF230, WAPL, OR51B5, OSBPL10, RNF40, PPP4C, SEMA3F, GLDN, CLU, DRC4, JHY, VKORC1, TTC39A, SPMIP2, SLC39A13, ARHGAP1, DTD2, FOSL1, USF1, INTS8, RIN3, PITPNA, AK9, SMDT1, PCDH15, GMPPB, CD81, SERINC5, CACNB2, HYAL3, CCNT2, TP53, SENP3, CFAP119, LLGL1, RAPGEF2, MYO15A, NXPE2, NDUFA6, ZNF33B, EIF4G3, PROB1, RABEP1, SOX15, SOX7, LILRA3, SREBF2, YPEL3, AP4M1, MINDY2, ZNF45, SFXN1, MAFK, PRKD3, QPCT, DEF8, SHKBP1, HDC, LILRA4, WDFY4, FUT3, PSTPIP1, MCM6, WIPI2, ATPAF2, B4GALT3, TNFRSF13C, TAFA2, ATP8B3, HS3ST5, TNIP1, TSPAN14, SC5D, COG4, ZNF221, FANCA, FTSJ3, RAET1G, AKAP6, PRSS36, FAM180B, ABAT, CNN2, L2HGDH, STX6, EPDR1, MR1, NUDT1, FXR2, SLC33A1, DRC3, HBEGF, CTSW, LYPD5, KCNS1, SUSD3, SLC16A9, ATP23, PCDHA6, GRIN3B, CRADD, POLR2E, EGFR, DMAC2L, DNAH12, HBE1, KIF17, DENND6A, STAC3, ZNF749, TRAIP, SNX31, AP1AR, COL25A1, TSPOAP1, PTPRJ, CES1, DBF4B, GPR25, CTSH, SFMBT2, CHRNA10, SIGLEC11, PVRIG, FNBP4, PCMT1, INPP5K, BANK1, ETFDH, TRIM37, NDUFAF7, RYR2, CCSER2, REXO1, UBA7, LDB3, RAB8B, SYK, ZNF155, GINM1, SLTM, NDUFS2, TLCD3B, OAT, ZNF404, NME8, MPO, ARMS2, HMGB1, EPHB4, EFEMP2, LTBP4, STX4, DOK6, STAG1, LILRB1, SPATA33, PMM1, RBCK1, FIMP1, TMEM186, OPN4, WDR18, PSMB5, GID4, C14orf93, SPIRE2, DBNDD1, SPPL2A, RNF123, CD68, CSTF1, BCKDK, FERMT2, CCDC6, GPR141, PPIL4, TAS2R60, FAM241A, HSD3B7, KIAA1614, APP, TMEM106B, MYBPC3, PRSS55, PMM2, NRF1, FUT6, CR1, CDKL1, ZNF416, STXBP4, LRCH4, INO80E, MRPS27, ACP2, CNPY4, EPHA1, ACOT4, PDHB, ARL4A, BMS1, HEATR4, NDUFAF6, MADD, PRL, MEI1, TP53INP1, NBPF3, VRK3, KCNN4, SREBF1, TEF, DESI1, PLCG2, COX11, GRN, TBX6, TNFSF13, ZNF366, HTRA1, IL34, C1QTNF4, STAG3, CARF, TMEM163, CENPM, TIFA, MAPK3, PSEN1, NUP88, NUP43, PRXL2A, MPDU1, SPATA25, NCSTN, ZIK1, RBM6, GPC2, CELF1, PRKD1, HAUS4

Column: DAD2-14-e12350-s001.xlsx-Table_S5-Unnamed_7
Caption: Supporting information  Click here for additional data file
Genes (362): SUSD3, GIGYF1, PPP4C, RNF111, TTC39A, CACNB2, CSTF1, CCNT2, SIGLEC11, MADD, SCFD1, TRPM7, BANK1, HBEGF, SREBF2, MAFK, MAPK3, AKAP6, ACP2, FUT3, QPCT, KIF17, TNFSF13, HSD3B7, FCER1G, AK9, SLC24A4, LLGL1, PROB1, LILRA3, TEF, SNX32, PITPNA, INTS1, CD55, ABCA7, SNX31, INO80E, CSMD2, C1QTNF4, PRKD3, ZNF232, PTCH1, STAG3, CDH4, STAG1, L2HGDH, ZNF283, CELF1, RASSF1, LILRB1, DTD2, SREBF1, MTCH2, LTBP4, PTPRJ, ACOT4, TP53, TMEM184A, YPEL3, NUBPL, REXO1, IL34, FAM171A2, PPIL4, FIMP1, FOSL1, SPMIP2, CEBPZOS, RBCK1, ZNF668, INPP5K, IER5, CD81, HYAL3, C14orf93, USF1, OSBPL10, EFEMP2, PCMT1, GALNT10, TOM1L2, GRN, ARHGAP1, MPDU1, PEMT, COG4, EIF4G3, PCDHGA11, TMEM106B, STK4, RYR2, FNBP4, LDB3, PILRA, NDUFAF7, CRYBB2, AZGP1, RNF40, NBPF3, KAT8, HDC, SLC33A1, SFMBT2, HBE1, PRSS36, EIF4A1, DRC4, CACNA1S, ACOT1, OAT, AP1AR, CDK10, NUP88, ATP23, USP12, HBG2, ARL4A, SOX15, NSUN6, MEI1, HP1BP3, TRIM37, PPOX, DMAC2L, VKORC1, PILRB, AP4M1, SEMA3F, SC5D, EXOSC6, RAB8B, LYPD5, DEF8, JHY, CTSW, NUP43, ZNF366, MRPS27, MR1, POLR2E, RABEP1, EPHB4, EGFR, ZNF652, TREML2, MST1R, ZNF221, PINX1, CCND3, MYO15A, RAPGEF2, ACE, ENAH, PMM2, PDHB, TIFA, MUS81, STAC3, PLCH1, RBM6, C11orf21, SPIRE2, CD68, KCNN4, HAUS4, CD33, TOX2, DENND6A, ZNF404, FXR2, SCAPER, NME8, LILRA4, FNDC3A, PVRIG, WIPI2, CR1, MAT1A, ZIK1, GLDN, SLC39A13, SHISA8, CCDC85B, GLCCI1, APP, TRAIP, INPP5D, CCDC134, SPATA33, SERINC5, COL25A1, GPR141, CFAP119, CHRNA10, PMM1, PSMB5, TSPAN14, GPC2, RGMA, INKA1, ARMS2, LAMTOR4, SFXN1, GPR25, ZNF749, RGS5, DYDC2, PRMT5, CDKL1, ZNF155, UBA7, CCDC6, ALKBH5, LILRA5, SLC16A9, STX6, PDE4B, SMDT1, NDUFS2, TAS2R60, NRF1, TNFRSF13C, ADAMTS4, TRIM4, OR51B5, FAM135B, R3HDM2, SPATA25, HMGB1, DNAH12, FANCA, GRIN3B, COX11, DOK6, BCKDK, ACOT2, ZNF230, MS4A4A, HEATR4, VANGL2, NBEAL1, PSEN1, DESI1, COL23A1, FAM180B, SYK, NDUFS3, ZNF484, CCSER2, TMEM186, TP53INP1, PSTPIP1, CSDC2, FAF1, PRSS55, CENPM, GMPPB, SPRED2, DOC2A, SOX7, LACTB, PCDHA6, ATP8B3, EPHA1, CLU, KIAA1614, OPN4, CFL1, DBF4B, NUP160, ETFDH, ANXA11, AMT, B4GALT3, INTS8, EPDR1, WRAP53, TMEM163, RASGEF1B, ICA1L, TBX6, TNIP1, ART1, CNPY4, BMS1, LRCH4, PCDHB12, ZNF45, GNB2, MINDY2, NCSTN, SHKBP1, MYBPC3, DDX41, GINM1, SLTM, FUT6, FIBP, STXBP4, NXPE2, ZNF33B, NDUFAF6, PLEKHA1, RAET1G, ZNF416, FAM241A, SENP3, WAPL, FAM193B, CNN2, PRKD1, DRC3, STX4, PEAK1, CD164, MS4A6A, CARHSP1, TLCD3B, SPPL2A, KCNS1, PLCG2, PCDH15, NDUFA6, CD2AP, DRG2, PRL, DNAJB4, FLNB, POLR3H, GDPD3, WDFY4, ATPAF2, TAFA2, TSPOAP1, BIN1, SORL1, ZNF530, DBNDD1, SCIMP, PRSS53, CARF, GID4, CASS4, MCM6, WDR18, FTSJ3, CES1, VRK3, RIN3, KLF16, CTSH, FERMT2, HS3ST5, PRXL2A, HTRA1, NUDT1, RNF123, MPO, ABAT, CRADD, AGFG2

Column: DAD2-14-e12350-s001.xlsx-Table_S6-Supplementary_Table_6_Mapping_of_significant_loci_from_the_CVD_condFDR
Caption: Supporting information  Click here for additional data file
Genes (173): TIFA, TAS2R60, CELF1, FTSJ3, ITGB6, RAPGEF2, COG4, ICA1L, TMEM184A, MAFK, PCDHGA11, EPHB4, TP53INP1, ETFDH, RABEP1, SPPL2A, CD2AP, GDPD3, ALKBH5, CCDC85B, ZNF33B, AGFG2, GALNT10, FERMT2, PPOX, PRMT5, INPP5D, ACE, NDUFS3, EXOSC6, CR1, INO80E, TBX6, CCNT2, KDM4B, HAUS4, FIBP, NUP88, PTPRJ, PPP4C, SREBF1, ZNF221, MYBPC3, PVRIG, ARHGAP1, CFAP119, PTCH1, MUS81, VKORC1, NSUN6, ZNF404, PRSS36, ZNF652, ZNF155, GPC2, RBMS1, HTRA1, GIGYF1, ZNF230, TRIM35, TTC39A, WDR18, MYO15A, APP, CEBPZOS, LILRA4, TREML2, TMEM106B, DRG2, PTK2B, ADAMTS4, FIMP1, MADD, TLCD3B, QPCT, INPP5K, ZCWPW1, SLC33A1, PDE4B, LYPD5, DRC3, IL34, AP4M1, FCER1G, ADAM10, ZNF668, BCKDK, FNBP4, SC5D, CNPY4, PILRA, NDUFS2, CACNB2, EFEMP2, ZNF232, SCIMP, CD33, CTSW, SLC24A4, CCDC6, PLEKHA1, TMEM163, EPHA1, MS4A6A, MAPK8IP1, NDUFAF6, MTCH2, HSD3B7, CTSH, CEBPZ, EGFR, PRSS53, GID4, ACP2, CCND3, ABCA7, B4GALT3, SLC39A13, KCNN4, GNB2, LRCH4, PEMT, STAG3, LACTB, CARF, CNN2, RNF40, LILRB1, SNX32, CASS4, MINDY2, PILRB, KAT8, ZNF283, RAB8B, MCM6, FOSL1, MS4A4E, TRPM7, FAM180B, C14orf93, POLR2E, DOC2A, ATPAF2, PRKD3, SORL1, STX4, PPM1E, MAPK3, AZGP1, PITPNA, NUDT1, FAF1, SLC16A9, TRIM37, CFL1, FAM241A, INTS1, LAMTOR4, TOM1L2, BMS1, GRIN3B, NBEAL1, TSPOAP1, ARMS2, SPMIP2, C1QTNF4, MOSPD3, YPEL3, PLCH1, ZNF45, LILRA5, NDUFAF7

Column: DAD2-14-e12350-s001.xlsx-Table_S6-Unnamed_1
Caption: Supporting information  Click here for additional data file
Genes (174): ETFDH, NUDT1, NDUFS2, CNPY4, NDUFS3, YPEL3, FAM241A, PLCH1, CELF1, LRCH4, KAT8, TMEM184A, PILRB, TMEM106B, RAB8B, INTS1, SPMIP2, CCDC85B, PPOX, LILRA4, ZNF33B, CCDC6, PLEKHA1, ABCA7, GRIN3B, DOC2A, PITPNA, HAUS4, ATPAF2, ARHGAP1, NSUN6, MAPK8IP1, IL34, TP53INP1, ZNF283, TAS2R60, SNX32, AGFG2, PTCH1, CTSW, PRSS36, TOM1L2, CASS4, RBMS1, CACNB2, FERMT2, POLR2E, LILRA3, EPHB4, ICA1L, LAMTOR4, ALKBH5, TREML2, GIGYF1, INPP5D, MS4A4E, ZNF652, MINDY2, GDPD3, PRKD3, SC5D, FIBP, NDUFAF6, ITGB6, PDE4B, EFEMP2, PPP4C, HTRA1, TSPOAP1, TLCD3B, TBX6, TRPM7, SREBF1, APP, FAF1, SPPL2A, EGFR, COG4, FOSL1, QPCT, ACP2, MAPK3, LACTB, RABEP1, TRIM37, MTCH2, CARF, DRC3, BCKDK, MADD, ZNF232, BMS1, ZNF221, TIFA, KDM4B, PTK2B, ACE, GID4, NBEAL1, GNB2, CD33, TMEM163, TTC39A, ZNF230, PPM1E, LILRB1, CTSH, DRG2, CFAP119, ZNF155, CFL1, RNF40, CCNT2, FAM180B, CEBPZ, ZNF668, C14orf93, SLC24A4, PEMT, INPP5K, LILRA5, ADAMTS4, CR1, ZNF45, SCIMP, PRSS53, ADAM10, FIMP1, MS4A6A, RAPGEF2, PTPRJ, NUP88, GPC2, C1QTNF4, EPHA1, CCND3, MYBPC3, ZNF404, MOSPD3, AP4M1, GALNT10, STAG3, SORL1, SLC39A13, SLC16A9, ARMS2, STX4, PILRA, CNN2, FTSJ3, MAFK, CEBPZOS, EXOSC6, MUS81, TRIM35, MCM6, NDUFAF7, HSD3B7, FCER1G, MYO15A, ZCWPW1, PCDHGA11, CD2AP, LYPD5, PRMT5, SLC33A1, PVRIG, B4GALT3, KCNN4, INO80E, VKORC1, FNBP4, WDR18, AZGP1

Column: DAD2-14-e12350-s001.xlsx-Table_S6-Unnamed_7
Caption: Supporting information  Click here for additional data file
Genes (175): SCIMP, SORL1, ZNF283, TSPOAP1, CNN2, SLC16A9, LILRA3, NBEAL1, EGFR, ZNF230, EFEMP2, PRMT5, MINDY2, TP53INP1, ACE, KCNN4, NUDT1, FCER1G, DRC3, NUP88, MS4A4E, GALNT10, MAFK, LILRA5, INPP5D, PTK2B, PEMT, GIGYF1, ALKBH5, ICA1L, INTS1, EXOSC6, RBMS1, DRG2, CCDC85B, FIBP, SREBF1, INPP5K, TRIM35, SLC33A1, PILRB, TREML2, CARF, DOC2A, CFL1, ZNF668, MYO15A, CASS4, PPM1E, CCND3, PRKD3, HTRA1, MTCH2, CTSW, NDUFAF7, B4GALT3, PTCH1, NSUN6, TMEM163, MCM6, ZNF232, CELF1, LILRB1, ZNF155, ZNF45, AZGP1, RNF40, GNB2, LILRA4, AP4M1, PTPRJ, POLR2E, EPHB4, CEBPZOS, FAM180B, TLCD3B, ADAMTS4, AGFG2, PDE4B, HSD3B7, C1QTNF4, ATPAF2, FNDC3A, ADAM10, LRCH4, GDPD3, WDR18, IL34, PCDHGA11, SPPL2A, GID4, PITPNA, TRPM7, MYBPC3, FAF1, ZNF404, TMEM106B, ACP2, C14orf93, SC5D, CD33, BCKDK, SLC24A4, TBX6, KDM4B, TIFA, PRSS36, FOSL1, ZNF652, FAM241A, CFAP119, TAS2R60, ARMS2, YPEL3, MADD, LACTB, PLCH1, SNX32, RAB8B, COG4, STAG3, TOM1L2, CCNT2, FNBP4, CCDC6, PRSS53, SLC39A13, VKORC1, FERMT2, EPHA1, PILRA, TRIM37, CACNB2, QPCT, NDUFAF6, ZNF221, GRIN3B, MAPK3, FTSJ3, PVRIG, MS4A6A, ABCA7, LAMTOR4, ETFDH, BMS1, CEBPZ, GPC2, ARHGAP1, ZNF33B, CD2AP, CTSH, RABEP1, KAT8, FIMP1, CNPY4, TTC39A, ITGB6, MUS81, MOSPD3, PLEKHA1, LYPD5, RAPGEF2, STX4, PPOX, SPMIP2, PPP4C, HAUS4, INO80E, TMEM184A, MAPK8IP1, CR1, NDUFS2, APP, NDUFS3, ZCWPW1
